Paper: PMC9445423
Source: Rummagene, which extracts columns of genes from supplementary tables. Genes are given as human symbols even where the study used another organism, and not in the table's order.

Column: fonc-12-918719.nxml--Description
Caption: Membrane Spanning 4-Domains A4A (MS4A4A) of M2 phenotype (p < 0.001; Figures 7B–D , **Table 1**)  Correlation analysis between FN1 and related genes and markers of macrophage in TIMER2.0TAMCD68IL10M1 MacrophageIRF5COX2(PTGS2)M2 MacrophageVSIG4MS4A4A
Genes (6): CD68, IL10, IRF5, MS4A4A, STIM1, VSIG4
